Paper: PMC11718132
Gene lists read by software from the paper's tables and supplementary files (Rummagene). Names were converted to human gene symbols, whatever the organism studied; row order is not kept.

Column: 42003_2024_7314_MOESM4_ESM.xlsx-Sheet1-Unnamed_1
Genes (6): MT-ATP6, MT-CYB, MT-ND1, MT-ND2, MT-ND3, MT-ND5
